Gene lists read by software from the paper's tables and supplementary files (Rummagene). Names were converted to human gene symbols, whatever the organism studied; row order is not kept.

Genes (10): POPDC3 HELB IL33R ARFIP1 GSTK1 STC2 SLC25A21 GCNT7 LLPH BEAN1
Column: rsos160033.nxml--gene
Caption: 17 significant genes were so. The genes overlapping with previous studies are presented in **table 3**  Differentially expressed genes overlapping with previous studies. Genes from the 344 most differentially expressed genes (listed in electronic supplementary material, table S1) comparing high and low fear-of-human lines were compared with genomic regions described in previous studies examining effects of fear and domestication. Growth1: growth-related QTL region on chromosome one, study by Carlborg and co-workers [21]; Fearfulness: study by Jöngren et al. [33]; Sweep: sweep regions related to chicken domestication as identified by Rubin et al. [34]; Domestication: differentially expressed genes between red junglefowl and white leghorn, study by Nätt et al. [24]. The table gives the gene (or the Ensembl transcript ID where the annotation is not known), the log fold change (FC), the p-value of the differential expression, the position of the gene (chromosome and start position) and the study with which it overlapsLLPHHELBGSTK1IL1RL1Q2AB82ENSGALT00000037406POPDC3ARFIP1ENSGALT00000038460SLC25A21ENSGALT00000028865SNORA46BEANSTC2GCNT7APITD1SNORA55

Paper: PMC5108935
